Paper: PMC12328142
Gene lists read by software from the paper's tables and supplementary files (Rummagene). Names were converted to human gene symbols, whatever the organism studied; row order is not kept.

Column: fgene-16-1607446.nxml-TABLE_1-Symbol
Genes (17): BMP2, CCL2, CCL5, CCR5, CXCL10, CXCL8, CXCL9, GSTM1, IL6, LPL, NOD2, NTF3, PLAU, PTGS2, PTX3, SELE, TNF

Column: fgene-16-1607446.nxml-TABLE_1-Symbol_1
Genes (21): A2M, BCL2A1, CACNA1H, CCL3, CCL4, CD69, CD8A, CYP17A1, CYP2B6, F2RL2, FGF7, FOXP3, JPH1, KLRK1, LIF, NQO1, SAA1, SAA2, TNFAIP3, TNFAIP8, VWF

Column: fgene-16-1607446.nxml-TABLE_2-Name
Genes (9): CCL2, CCL3, CCL4, CCL5, CD8A, CXCL10, CXCL8, IL6, TNF
